Paper: PMC11840008
Source: Rummagene, which extracts columns of genes from supplementary tables. Genes are given as human symbols even where the study used another organism, and not in the table's order.

Column: 41598_2025_Article_90963.nxml-Table_1-Mutation_Types
Genes (9): APC, ARID1A, ARID1B, CREBBP, FAT1, KRAS, NF1, PIK3CA, TP53

Column: 41598_2025_90963_MOESM1_ESM.pdf-11-HK2
Genes (8): GAPDH, GLUD1, GPT2, KRAS, PFKFB3, PKM, SLC1A5, SLC2A1
